Paper: PMC13545286
Gene lists read by software from the paper's tables and supplementary files (Rummagene). Names were converted to human gene symbols, whatever the organism studied; row order is not kept.

Column: 41418_2026_1684_MOESM12_ESM.xlsx-Cluster_1-Cluster_1
Genes (51): AAGAB AP2A1 ATL2 AURKB CDCA8 CDK4 CIAO1 CKAP5 DDX3X EEF2 EIF2S3 EIF3D EIF3H EIF5 GLS GRSF1 HELLS LSM12 MAP2K1 MAT2A MRFAP1 MRRF MTHFD1L MTHFD2 NAA10 NAP1L1 NEFL NHERF1 NVL PCID2 PELO PICALM PLEC PSAT1 RANBP2 RPS12 RPS3 RPS3A RPS6 RRP15 SLC12A2 STRAP TPP2 TRMT112 TTC1 TXLNA UBE2S UCK2 UTP4 VCP YTHDF2

Column: 41418_2026_1684_MOESM12_ESM.xlsx-Cluster_2-Cluster_2
Genes (107): ABCD3 ABCF2 ABT1 ACBD6 ACTB AGPS ALAS1 AMOT ASNS ATP2A2 AUP1 CANX CAPRIN1 CCDC86 CDC123 CDC34 CDKAL1 CLUH CSDE1 CSNK1E CYP51A1 DDX21 DDX5 DNAJA1 DSP ECI2 EEF1A1 EEF1G EIF4G1 EIF4G2 ESYT1 FAR1 FDX1 GNL2 GPATCH4 GPT2 HEATR1 HMGCS1 HMOX2 HSD17B4 HSPA1B HSPA5 HSPA8 HSPH1 HYOU1 KPNA2 LRPAP1 LRRC59 MANF MORF4L2 MPP7 MTREX NOB1 NOP16 NOTCH2 NSDHL NUFIP2 OGT PABPC1 PCM1 PDCD2L PFDN6 POLR1A POLR1B POLR1F POR PRKAR1A PRPF3 PRRC2C RAB11B RAB7A RANGAP1 RFK RPL10A RPL13A RPL18 RPL22 RPL27 RPL30 RPL38 RPL4 RPL6 RPS16 RPS19 RPS20 RPS25 RPS27 RPS9 SCP2 SDF2L1 SEC61B SLC1A5 SLC3A2 SON STAU1 STK26 SYAP1 TFRC THOC7 TMED2 TMX2 TSPYL1 TXNDC5 UBE2C VBP1 YRDC ZNF593

Column: 41418_2026_1684_MOESM12_ESM.xlsx-Cluster_4-Cluster_4
Genes (8): DIMT1 ERP29 NPM3 RAB13 RAB1A RAB8A SSR4 SURF4

Column: 41418_2026_1684_MOESM12_ESM.xlsx-Cluster_5-Cluster_5
Genes (92): ABHD14B ACAD9 AKR1B1 AKR7A2 ALDH4A1 ALDH7A1 ALDH9A1 ANK3 ANXA5 APRT ARHGEF18 BCKDHA CBX5 CGGBP1 CHD1L CIRBP COQ5 COQ8A COX5B CTBP1 DCPS DCXR DDX39B DEK DNPH1 DOCK11 FKBP3 GAA GLOD4 GNL1 GRHPR GSS GSTP1 H1-0 H1-10 H1-2 H1-3 H1-4 HDGF HIRIP3 HMGB2 IGF2BP1 IGF2BP2 LIG1 LYPLA1 MACROD1 MAPRE2 MCM2 MCM3 MCM6 MCM7 MED30 MGME1 MPI NAGK NAXE NDUFB8 NFU1 NIT1 NIT2 NTPCR OXCT1 PAFAH1B3 PARP1 PFKFB2 PGLS PHF6 PIK3R2 PLIN3 PMVK PNKP PPIA PRDX2 PRPF31 PSMB3 PTBP1 PYCR3 RABL6 RCC2 RIDA RNPEP SART3 SERPINB6 SIN3A SLC25A24 SPAG5 STMN1 SUMO2 TPP1 TTC19 UBE2I VAT1

Column: 41418_2026_1684_MOESM12_ESM.xlsx-Cluster_6-Cluster_6
Genes (12): AMBRA1 DDB1 DMAC2 GSTM3 HIC2 MAPRE1 MBNL1 METTL5 NAE1 NDUFS6 PSMD8 TOR2A

Column: 41418_2026_1684_MOESM12_ESM.xlsx-Cluster_7-Cluster_7
Genes (39): ACADM ACADS ACAT1 ACOT13 AHCTF1 AK4 ALDH2 BACC1 BOD1L1 CELF1 CELF2 COQ6 CPT2 DARS2 DBT DECR1 ECH1 ETFB FLOT1 FLOT2 GPX1 GSTZ1 HEXA HINT2 HNRNPD HP1BP3 IGF2BP3 LMNB1 NCSTN NNT PDCD4 RANBP3 RFC3 RMDN1 SF3B3 SS18L2 TOP2B TP53BP1 TRMT1L
